Gene lists read by software from the paper's tables and supplementary files (Rummagene). Names were converted to human gene symbols, whatever the organism studied; row order is not kept.

Genes (1895): HNRNPA1, ELOVL5, NADK, BTK, CUL7, NRXN3, LARGE1, RSPH1, HSPB1, SYCE1L, HNRNPDL, ASPH, MPO, TNNC2, ITGB3, ESYT3, TPR, PRKN, RAB3GAP2, DENND1B, RCL1, SPATA22, EGFR, CDC42EP5, IFIH1, UGT1A10, CYP2R1, CCL8, ACVRL1, IFT57, PSMA3, GPT2, RAP1B, PTAFR, NKX6-1, PRKACA, FGFR2, PF4, BMP2K, PTPN2, DYRK1A, DDX3X, NAA11, GLRA1, H3C8, E2F1, MOB4, RPL10, UBE2D1, EGR3, PHF14, DPYSL2, GPNMB, GRK3, RARRES2, RORC, SPTBN2, NDUFV2, ESR1, EME1, MYCN, SCN2B, ERLIN1, MPG, PRKCB, GART, SOS1, HDGF, NPY2R, RPL34, PSMA8, PEX13, UBR5, RTN4R, UBQLN2, SNX5, POM121, P2RX5, RASGRP1, VKORC1, HES6, NECTIN1, PLCG2, ROCK1, SWAP70, VGF, TRIM33, SLC7A14, CXXC1, GRN, AP4B1, LMLN, CLEC4M, LTBP2, PTPRK, ELP1, MRPL40, PTPN12, OR4P4, PLB1, MAEA, KIT, POLD3, HAND2, DYDC1, TERF2IP, MAPK1, ATP6V1C2, GAS6, NEFH, IRAK1, LAG3, SULF1, NBN, ANAPC2, SGPL1, CDKN1A, CYP4F12, SMPDL3B, HNF4A, RYR2, PPP2R3A, CYP8B1, AKAP3, PIRT, RANBP2, NCOA2, BIRC5, ABCA1, CHIA, SNRPB, IL10, IMPA1, EZH2, PSMC3, UBE2U, GPR149, SLC1A6, C2CD2L, DCTN2, GTF3A, COL1A1, H3C12, SEC31A, IL1RN, TUB, ZBTB49, TTPA, PTPRN, DEFA1B, ATP2B4, MYH10, DNAH5, SLC44A2, NFATC4, H4C6, ACVR2B, MAPK8IP2, ACOT4, SCX, APC2, VWF, OS9, ANG, BRIP1, TOP3A, OR8I2, VAMP3, GABRA6, ACSM1, PC, P2RX7, ATP6V1E1, SPINK5, MTHFD1, UBN1, DLL1, CANX, MDM2, KRIT1, SPC25, UBE2V1, GPR143, PIAS3, BMPR1B, CHRNB2, GTF2H2, ARSH, NKX3-1, MIS18BP1, RPS2, STX2, UBE2D2, RRAGD, TMEM39B, PDZD7, FGF1, USP27X, FGF18, AP1S2, ACKR3, ACBD6, PCDH15, CATSPER4, ZNF750, GTF3C4, CDC23, TJP1, KRT86, LYN, RPLP1, CREB3L1, HNRNPL, TFAM, UNC5A, RYK, SEC16A, SLC38A4, C1QC, ECSIT, ELOVL2, EP300, DNAJC27, NR1H2, NAB1, ADCY3, NTHL1, FLCN, RHOT1, AK5, EDAR, SCN1B, SRY, DDX60, VCAN, CD19, IFT25, ATP6V1G2, ASZ1, ETFDH, ANGPTL8, P4HA2, SEMA4A, MALT1, TAP1, PAFAH1B1, NCOR1, PRR5, FGFR4, ZHX3, PROX2, MBD3, ATP6V1C1, POLR2G, PTPRC, PLXNA1, FCER1G, MCF2, NAGPA, PSMB1, SLC36A2, AP4E1, HEXA, SNX27, CALM3, RALGAPA2, TICRR, PAX8, PSMB10, RAPGEF3, AMER1, ALS2, RPS12, SLC35F6, SNCA, SNAP91, SOX11, CX3CL1, IFNA6, MSL3, BMAL1, JPH2, TESC, GPAA1, RPL37A, TBR1, CTNNA1, ELOA2, SCN4A, SUPT3H, PSMA2, RNASEL, BMP7, MLF1, ENTPD2, ALDOB, CTC1, TRIM62, KMT5B, TAF2, FZD8, WAPL, C15orf62, SERPINA7, F11R, ITGB7, ZDHHC18, ACVR1B, KCNC1, PLOD1, OGDHL, TAF12, PSRC1, MAP3K7CL, PTPRJ, HSP90B1, CRYGD, PARD6G, PNPLA3, APOC1, FRS2, ACAD9, RPS6KB2, STAT3, ARFGAP3, USO1, BCR, CAMK2G, MYH7, OR8J3, DDR2, NUP54, MAP1A, FLRT3, ECH1, HOXB7, IGF1, RB1, ANKRD1, TBX20, TNIK, TGFB2, PLCG1, THPO, BIRC7, GREM1, SETX, DDX20, MTMR14, RORA, MRPL36, H4C2, TNFSF15, RPL11, SDHA, MAPK3, APBA1, DNM2, CARMIL2, CENPQ, TACR1, RAB34, RASAL3, GIGYF2, HTR3E, ATP1B2, ZRSR2, LIF, BRSK1, MAFF, ATP2A1, AP3S2, CLDN14, EGR1, HMGA2, ATP7A, JAGN1, LPCAT3, OR4F6, KLHDC7A, NUF2, MNAT1, BAX, IL26, UBQLN1, DDR1, ACADVL, CC2D2A, TAF11, KLHL12, NAIP, GCKR, FGA, AGTPBP1, ITGA5, PROK1, MMP26, SCP2, PHACTR4, KCNJ5, MRPL49, MMP16, OGT, MCFD2, CASQ2, KLRC4-KLRK1, ASIC3, STING1, HEY2, MITD1, PLXNA3, INHBA, DEFB108B, KLF9, VIP, EDF1, SAR1B, IBTK, TGFA, SLC45A3, LTBP1, PTK2B, CD74, WNK4, MAPK13, SNX25, PDX1, BBS1, NIT2, PLAU, KPNA7, CCR7, CHRNA5, EVPLL, CTNNB1, GDF2, AP2A2, PSMB4, H2AC16, IL6ST, PRKACB, UBR1, GNA13, TSPO, GNGT1, PIK3C2B, PPARGC1A, SGK3, AGO2, LMO7, COMP, CD274, SHC1, NONO, OPRD1, GSTO2, DSCAML1, ADSS2, BMP4, SCN9A, KLRD1, AVPR2, SIN3A, PSMD11, SERPINA1, GOLGA8A, LUM, CX3CR1, ZMYND11, DHX35, GRIN1, SRL, NUP43, CRY1, FBXO6, THEM4, PKD1, PEX3, XCL1, RFC3, IL23A, ABCC1, CDK14, TRIM27, MC3R, EIF3M, IAPP, GATA2, RNF4, UQCRQ, NLRP10, BACH2, C3, CITED1, ATP2C2, CYB561, NACA, PAX6, HERC1, DDAH1, CXCL8, TSC1, ZC3H12A, COL4A2, RPL7A, KDM6A, SLC27A4, SMURF1, LTF, KAT2B, HDAC1, RGS1, BAP1, IRF4, TF, FYB1, FBXO10, SERPINH1, SFN, REN, ASB11, GDF3, AGT, PDGFC, PDCD6, HCFC1, HOXA11, LEP, GABRA5, RNPEPL1, RAB35, ZNF385D, TP53INP2, OR13C8, CHRNA3, DGCR8, CBARP, CYSLTR2, FOSL1, ESS2, XYLB, COL7A1, RBPJ, SMG1, PKD1L3, PAK3, NPR2, CKAP5, ESR2, OR8U1, PHLPP1, LAMA5, PSMC4, FOLR2, C1QBP, FBXW11, STEAP4, TBX1, CORO1B, TRIM66, CDK4, PFN1, GNAT1, TENT5A, BUB1, TNP2, TP53I3, HCK, ADCY1, CDK6, SLC38A3, SLC16A10, FOXC1, RHEB, ARF1, SNX31, DECR1, FOS, IL1B, PAK1, EPHB1, NEDD4, SLC17A2, MAP2K2, LYG2, TAOK3, FSHB, ADRA2C, STAT2, SAA1, CDH1, SLC47A1, ATP23, MEX3D, ABCF1, TLX2, TSHR, POC5, MTMR4, EXTL3, CXADR, PDK4, B3GNT9, CCNF, ITGA8, LIPE, BPNT2, ABCA2, NEDD4L, GOPC, APOL1, HAVCR2, DCSTAMP, CST11, ASGR2, NDFIP2, WDR36, KRT82, CCNT1, SEMA6D, TNFRSF1A, H3-3A, PXN, IRS4, IDE, ACOX1, PDGFB, CDC25A, SPATA31A6, APOA5, OR2D2, SEMA4G, ULK1, CXCL3, DSN1, H4C8, KLRK1, SF1, F2, PGM2, MACO1, TMED2, PIK3R1, EPB41L3, CARD11, EARS2, GRB2, ATAT1, RAB5C, CRKL, PDXP, NOS2, SNX10, HIF1A, H4C12, SFRP1, CAP1, MT1M, EREG, AP1G1, ARL2, FCN1, UQCRC1, ARL13B, IL23R, EYA1, EN2, LRRK2, BAD, TIPIN, SLIT2, SORBS2, AMBP, B4GALT1, SPTBN4, TYMS, STX8, FKBP1A, NRG4, ADCY10, UPP1, F3, MDFI, RICTOR, GATA3, SELP, COG3, SMAD1, PDZD11, SPAG9, FOXO1, SMAD7, CD180, NALCN, MTM1, ADAM19, KCNF1, MYBPC1, CD244, HLA-E, CPNE6, INO80C, ZNF148, GET4, NOG, PIP5K1C, OR13F1, NMNAT1, DNAAF2, VEGFD, NFKBIA, BCL2L1, PSMC2, ANAPC16, TBX3, NKAP, TAP2, PCLAF, OR51E2, LHX8, ACVR1, LMTK3, KNG1, TNKS2, UPF1, KIR2DS1, DUSP22, WIPF3, MZF1, HSF1, RAB17, PKM, USP15, CAPN13, FBXW7, NRXN1, KCNB2, GNAO1, INCA1, TRIP6, KLHL18, HDAC8, PIK3CA, CNOT6L, NOS3, RAC2, POLR1B, HAO1, CSF2, MARCKS, AGTR2, POLN, PPP1R13L, HUWE1, F8, USP17L2, NDUFB9, BRCA2, CAPZA3, DCPS, MDFIC, HRAS, MAN1B1, ALDOA, GABBR1, SORBS1, ACER2, NELL1, ARL3, LGMN, RNASE7, TIAM2, AKT1, SOS2, MYO5B, SKP1, ALOX12, NPHP3, NPY1R, GPR75, PRDX5, MAP2K4, PPP1R36, WDR33, RPS5, ITGA3, ASL, TNFRSF10B, SMO, PDCD1, CAD, CCL11, CACNG2, SMAD3, NEIL3, MYC, ATF2, RPL35A, CEP72, RPA3, AFP, SLC26A5, TSPAN2, MTHFR, AGRN, PDGFRB, IRX3, SLAMF7, NLN, GJA1, TXNDC15, GRAP2, COX5A, DUSP14, CCAR2, ACP5, SMAD4, SIRT2, MAP10, CDC45, SLC17A7, UBE2L3, CYP39A1, PLXNC1, DIABLO, MRPL11, ANK3, ECT2, GSPT1, CD163, GRHL2, BCCIP, TUBAL3, ERI1, RNH1, CCL21, RPS29, PRKG1, PTGES3, AP4M1, MTHFD2L, ANXA1, ASF1B, PSMD6, SLC16A8, CDC42, RAB10, ABCC8, PARK7, EFTUD2, PIK3CB, ACADM, BAIAP2, CLU, TRH, KIF18B, NT5M, RPS13, SMPD2, ARRB2, LIN7C, UBB, CH25H, TGFBR1, PNOC, TRAF7, NOTCH1, PSMD1, RAD21, CDC16, HYAL1, SLC44A5, LRTM1, HCAR2, ORAI1, MYH11, STRA8, GUCY1A2, CTLA4, TMEM135, EFNA5, C8orf44-SGK3, SLC26A1, IGL, IFNLR1, SDHB, DOC2A, KHDRBS1, CRBN, PCLO, JUN, KLF4, AKR1B1, SRI, METTL1, CYP3A43, AKR1C4, CFAP221, UPRT, PTN, C1QTNF3, STAT5B, PLA2G2D, PREP, RPTOR, BHLHE40, TTN, PITPNM3, ZFPM1, KIF5A, ATOH7, CYCS, BTN3A1, NUP214, TFEC, ALDH1A2, NOL3, MEF2A, CDY2A, NF1, APTX, ARG1, RNF114, CDH13, STON2, AK8, PSMF1, MADD, PLK3, FGF7, PIK3R6, CLDN22, CD80, CCNE1, OR6K3, PPP3CA, SCN5A, JAML, MED29, KIF2A, PTGS2, NKX6-2, MTHFD1L, IRF3, EVI5L, GLS2, NSMCE3, KCNQ1, NPR3, CHD4, PRKCQ, DGAT2, MSN, RET, PTH1R, CD276, MAGI3, IL13, PCSK9, SPEN, RPL38, RDH5, BCAN, LAMTOR4, KAT5, CDC6, TBX6, YWHAH, UNG, NRAS, UCHL1, ADRA2A, DOC2B, THRA, SLC22A4, NUP85, CYP4F3, CCNH, GJB7, PDE2A, VEGFA, ARRB1, COX6C, PRKAR2B, KDR, MET, CCL5, OPRM1, GPSM3, POLD2, CLIC4, SCYL2, MAPK11, PHF21A, MAPRE1, CPSF2, TYR, ST8SIA6, DCN, CACNG3, HLA-DQA2, GLI2, ID3, TIMELESS, NUDT16, MIP, CYLD, NBEA, USP13, CPSF6, ASCL1, OR4D2, FLT3, TBX21, PARP2, IFNA1, AKR7A3, RPUSD1, CAT, RAPGEF4, CREBL2, ANK2, RDH11, APOE, ANO5, SH3BP5L, PHLDA1, ADAMTS14, COPB2, WDR43, MFNG, ZNF207, CCL15, C8B, SIX3, ANO9, GOSR2, SPPL3, NUP62CL, ELOB, GCK, ZP3, SPRY1, MYL9, VPS4A, HLA-DRB3, PAQR3, PIK3CD, FURIN, UGT2B17, FGD3, UQCC2, TBP, DAD1, ARC, P2RX6, STAT6, GGTLC2, AIM2, NEURL4, SLC9A1, DCTN6, ADCY5, GOLGA4, FLOT1, TERF1, IRF2, BMP10, CCM2L, FLT3LG, KPNA2, DAPK3, POLR2H, NTRK1, TNFAIP3, HGF, RC3H1, MELTF, CHAT, ECI2, ZBTB7A, CTRB2, MYL2, CERS1, HNRNPK, FRRS1, HLA-A, MYO1G, TMCO6, PTPN22, CACNA1A, ATP2B1, NME7, RPL10A, OTC, HESX1, DPH6, FOXP3, RNF181, MRPS11, HLA-DRB1, ACSL1, B3GNT7, SLC32A1, SULT1A4, PRKCD, NDST1, PCBP4, PSMD2, CBLC, PKMYT1, LCMT1, PRKAR1B, PLEK, MYH6, RFK, USH1G, CBFA2T3, ZPBP, ATP12A, RAD50, SEMA4C, ADAMTS5, CALR, TUBGCP6, LCP1, CNTNAP2, AKAP5, RHOJ, TIMD4, ATP1A4, KRAS, KDM6B, ANKRD28, KIF21B, ATP1A1, PDGFA, RAI1, NR1D2, PRPF40A, SLC6A20, GLG1, TRIM6, CDK2, RBX1, SEMA5A, DFFA, NDUFS3, RPS10, CRHR2, HDAC6, CREB3L2, NEK2, PMEL, CRELD1, COCH, EDN2, FBXO45, TSG101, SPI1, EDN1, APOC3, PRKAR2A, PDCL2, MYBBP1A, S100B, CSF3, HES1, TPP1, GNG11, DYNLT1, ATP5MF, INSIG1, HLA-DOA, GATD1, CCT6A, AP2S1, ENO3, CASK, NRP1, ARHGEF2, CUL4A, ACOX2, XCR1, CENPM, MEN1, NFE2L2, FABP4, GRIN2A, EEF1B2, FGF6, MCTP2, CHMP4B, CEBPA, EIF3A, RAPGEF1, CLASP2, USF2, SSNA1, MED7, RPL7, SHC2, PROM1, FKBP1B, PPOX, SMNDC1, CDC40, RDH8, CXCL16, EPHB4, ARIH2, LMNA, MTA2, EPGN, LRP2, HTR2C, ARHGAP11A, PTPRD, LRP1, BACE1, SLC2A3, PPARD, RNF138, ITGB1BP1, ABR, MDK, PNP, PPP6R1, BMP2, ERCC2, ERCC1, TRIM31, GNAI1, RUVBL2, SPOCK2, JUP, SLC29A1, EPS8, SERPINB13, CLDN18, PGAM2, NID1, CAPN10, MAD1L1, PSMG2, FABP7, CPLX1, TRIM63, LY96, SMARCC2, DXO, ALDH3A2, SORD, CYB5A, IL6, SEMA6C, TPT1, CACNA1G, KRT6C, RHBDL2, CALML3, PGM1, CEBPB, SERPINA4, CSRP3, ACTN3, IHH, JAK2, MDM4, ABLIM2, APOBEC3D, UBE2C, CASP2, FAS, EMD, CLASP1, CCR2, SEC22B, FUS, RAB3IP, BCO2, MAPKAPK3, MOAP1, ARX, SLC7A6, BBS10, UPK1A, PSMD4, ABCD3, STK11, CD1D, RPL27A, COPZ1, CD34, GSK3B, HMGB1, UCP2, CTSW, DAP, SLIT3, OR10W1, CYP1B1, KCNN3, JPH3, S1PR2, RPS6KA2, CERS5, OAS1, KRT9, LPA, TRIM28, NPNT, ZNF383, NETO1, TRMT9B, PSMA5, DDB1, IFITM1, TRPV2, HMGCS1, MAP2K7, CTR9, PRKAA1, ASH1L, DHFR, CCL2, HMGB2, AR, MPPE1, RRAGA, PAK2, ZP4, SYT3, KCND2, SKI, PRELP, KRT1, YES1, MPC2, IFT74, FAM3B, LEF1, HRH4, DBN1, PPT1, PADI6, CTDP1, TFB2M, UBE2B, MACF1, CCND3, CLDN15, SPINT1, CNST, TAOK2, CDH4, TET1, PGP, CERCAM, GNB1, FGF16, FUZ, ONECUT1, SYTL3, NOTCH4, IKBKG, GLUL, DYNC1I1, UGT1A1, TGIF2, CLEC4E, RANBP1, ACVR2A, FOXC2, HOXD9, SOST, SEC22A, UTS2R, PSMD3, GNB3, MKKS, MAX, PCBD1, HLCS, NSUN7, MECP2, SCNN1A, WNT5A, RPS6KA4, CREB1, KCNK1, PAK5, PSMC5, TRDN, BRCA1, TBC1D15, HSD17B6, AFG3L2, SNAP25, TNF, SYT2, FLNB, ITCH, CHMP6, APOBEC3G, NPM1, PAF1, TGFB3, KLHL1, NUP62, SMPD3, WASL, INS, TSPY8, CGAS, EEF2, UBE2V2, ADGRF5, MIER1, PSMD5, PPP2R3C, SPRR1B, TSPY3, CD46, HSD17B3, EIF2AK4, ARHGAP6, PEDS1, ZDHHC5, CDK5RAP3, CEP192, SRRM4, OLR1, GNA12, ITPA, MCM8, ST6GALNAC2, HEG1, WNT2B, SULT1C4, CDC25C, IL5, TTC9, POLR2J, RXRA, CD14, PRKAA2, PRDM6, NLGN1, EMP2, PCM1, FGF9, ENOPH1, DYSF, EPHA2, FLOT2, TNIP3, IQGAP1, SLC40A1, VNN2, ZNF540, BAG6, GBGT1, RPP30, SMC4, ARHGAP35, KCNK5, RIC3, NDUFA10, DNA2, HSP90AA1, WNT4, CREBZF, LIPH, RORB, NKIRAS1, VPS29, FOXJ1, RERE, MAPK14, FKBP4, NHERF1, H3C3, CD1C, PPIH, AOC3, PATZ1, KCNMB1, KIF4B, MR1, NOS1, QKI, CFTR, JADE1, TACSTD2, FXN, CAV1, SLC8A1, FGR, IFT122, MAP3K1, CHUK, SLC16A1, THOC7, OSBP, ITGA9, BID, SERP1, ZNF281, HP, PGLYRP4, NDUFV3, MYO18A, POR, GHRH, RPS3, GJA8, TADA3, MAP2K1, RHOT2, FGF13, PTTG2, PELP1, DYNLL1, PFKP, IRX1, NLRP3, E2F7, NDUFB5, SLAIN2, MICB, SYF2, TYRO3, NAGLU, DHX8, CAB39, TDRD3, ZNF175, OXER1, SEMA3E, GSK3A, STX10, SELENON, PTPRR, GNB4, ARHGEF4, H2BC26, PPEF1, SFPQ, CAPZA1, COA6, PROK2, APOA1, SLC18A3, CHRM4, TENM1, RPS27A, TGFBR2, HSD3B7, LRMDA, TRAPPC8, JAG1, LCP2, BMP15, STS, F2RL2, PTPN6, TGM3, ACTN4, NSMF, AHR, PCDHGC4, GAL3ST3, ROBO1, SLC6A6, WNT10B, SERGEF, SNPH, LAMA2, LAMB4, CUL5, SSTR5, SLC19A1, LMO4, BAK1, ITFG2, TLR4, RPA1, KCNJ15, RAB23, CD36, ITGB8, TAB1, MAP3K10, WNT8B, MYO18B, WDR19, RUVBL1, GBF1, NDP, TRAF6, MID1, TLE1, GPS2, PIBF1, FEZ2, API5, IL4, EIF2AK1, TIMP4, ETS1, AKAP6, GAS7, SMAD2, IDH1, NKX2-2, CHMP2A, ARF3, MIF, CFD, TFDP1, ADAM22, RPL36AL, IMPA2, FZD5, STC1, KCNA1, COMMD1, BRAF, VEGFB, IFI16, STAR, CALML6, STX4, AKR1C3, ADCYAP1R1, NOX4, PPP3CB, HDAC2, DRD4, LILRB1, DIAPH3, ATP1A2, ZNF675, TRPA1, RELA, POC1A, IRS1, CDC27, DMRT1, ARHGEF16, SV2A, FERD3L, WNT1, CAPN3, RANBP17, COQ3, MCUB, TRIM71, TAF7, PML, IKBKB, CENPO, TMEM165, TWF2, PSME1, TP63, CALM2, ZFAND2A, RAB11A, GPC6, UMPS, CDKN2B, DRP2, SPARC, IL6R, HIF1AN, DUSP2, CRCP, RAD51, ATG3, ULBP1, GPR160, SEC63, NR3C2, ATM, APC, SIRT1, CYSLTR1, EIF2AK2, KCNK3, CARM1, GLI3, PSMD10, ZNF385A, PDE1A, WNT3A, KEL, POLR3GL, MEF2C, PHOSPHO1, CNOT8, RAF1, CCND1, HYAL2, MAP4K3, EPC2, DEFB115, LGALS9, ADRB2, TAF4B, UTS2B, UCK1, SRF, SARNP, PLXNB1, MTHFD2, TBXT, KDF1, WNT3, MRPL44, DRD5, PRMT6, TSGA13, MIA3, PPIB, NPPC, SLC5A5, BARHL2, PSMC1, RGN, EIF4H, GNG4, LDLR, HTR3C, ACADL, PLA2G1B, CHRNA7, GDF7, KCNU1, NCBP3, RIOX2, SPHK1, CNOT1, SIK1, SOD1, CYP26A1, ZNF24, BCL2, GRIK2, ATP6V1A, CHRM1, F2RL3, ACTC1, BLOC1S6, HAP1, CASP12, PDPN, LRIF1, GRM6, LRIT1, ARHGEF10, TBK1, CHRD, RPRD1B, PALS1, ARID1A, LCN1, MTOR, DCLRE1A, PAWR, ERBB2, SH2B3, GZMB, HFE, GNG5, ITGB1, RABGEF1, IFNB1, ATP1A3, EPO, TPX2, SLC60A2, VPS8, SIRT5, CTTNBP2NL, TRAPPC9, FUBP3, DACT1, EQTN, DPM1, MTMR7, TP53, UBA52, MYOCD, BMP1, PIGR, GDPGP1, TRIP11, EPB41L4B, CAB39L, MICALL1, NEU4, CABIN1, ABCG1, CRCT1, ECSCR, WNT10A, DLG1, NTRK2, FAM20B, PSMD13, GK, NCK2, DAXX, MRPL35, TTK, FAF1, TRAF2, SNX9, THBD, HAL, KCNJ2, SATB1, EEF1D, ATP6V1B1, MME, PSMD8, AGER, NCKAP1L, SRSF12, TMEM79, MORF4L1, ITGAV, DYNLT2, HEMK2, TTL, TRIM21, PPARGC1B, BCAR1, AIDA, ERN1, AKR1B10, SPNS2, CDC37, GPER1, TLR6, SUCLG1, SMAD6, SDC3, ARK2C, PIGT, P2RY1, PRKCZ, SLC6A4, MIB1, ITSN1, YWHAE, CHRNE, RPL39, CALCR, HACD1, PRKCG, CD81, AFTPH, CAV3, FIG4, PAX2, SNX6, NDUFB2, XRCC2, YY2, NOC2L, MT3, GTF2A1, ARHGEF12, UCHL5, CALCOCO1, WIZ, CDS2, BBS4, ACTB, PTK2, DTX4, DCAF7, TELO2, CLIC2, CALM1, ISL1, ANKRD49, PLCE1, PSMB3, ATR, TCF7L2, VKORC1L1
Column: pone.0200003.s006.txt--Unnamed_66

Genes (1854): ID2, SERPINB3, TGFB3, LEP, YES1, GPR37, WDR75, NT5E, KCNJ3, RPL12, TANC1, TIMP1, CSNK2A2, UBB, ADA, PTCH2, VTI1B, ULK2, CYLD, ZFYVE27, UPF2, SCN7A, PDSS2, NUP37, MICAL3, AMER2, CARMIL2, PSMD14, PLD2, FBN2, SLC44A4, POLN, CDKN1B, APCS, ADCY4, THBS1, CUL4B, PDIA4, ST3GAL5, NLRP3, BTBD1, SLITRK6, RAB21, TTN, TNFAIP8, ITGB1, SULT1A1, PNPLA4, TAS2R4, PTGER2, SARM1, HLA-B, JUNB, GOLGA7, NECTIN1, LIMD1, ADH4, NBL1, SLC22A8, KDM7A, UGP2, CDK7, BLOC1S1, NUBP1, LBP, PENK, KCNN3, GABRB1, ITPKB, ZW10, CDK5, NPBWR1, CEP162, PPIF, FLT4, CACNB1, F2R, ALG10, SLC30A6, MYL3, TOP3A, INHA, C7, ZMYND8, SERPINC1, CDKN2A, FZD5, STK38L, SLC11A2, RPS6, PSMD3, CTNNB1, BLM, RFC4, IL20RB, MASP2, SLC9A1, SLC26A9, CDKN1C, MAP3K12, LCE3E, GADD45GIP1, TDRD5, MMP7, CCR4, ASPSCR1, TIMP2, ZNF768, CHMP2A, IFNA14, SEMA3A, TIPARP, PAX2, NELFCD, STRADB, PIGT, RANGAP1, CAPN9, FLCN, BHLHE41, WHAMM, DLD, CORO1C, CLIP3, KCNN1, NKX2-1, CHTOP, SCAMP5, SNCB, GOLIM4, KIR2DL2, ACTN3, MARVELD2, HNRNPU, SPACA7, ATP6V0D1, COL19A1, SLC35B2, HGF, OR2D3, NAA30, ASPM, PLXNA3, SEMA3F, SOCS2, RGS2, PIGN, ENO4, IFNL2, SLC12A1, PLCB4, TGFBR3, ACOX3, LEF1, ZNRF4, RIMS2, CASP12, NLGN3, IFNA21, UBE2Z, MKS1, SRGAP2, KCNMA1, PDE2A, PRKCH, UBE2J1, DAG1, ALDH3A2, SUFU, LYN, DAZL, ULK4, KIF14, CRIP1, SETD2, CCT2, EPS15, TDRKH, MAP2K2, DDX31, HSP90AB1, KDM1A, NUDT16, ACSL3, RPL28, THRAP3, GRM3, BRCA1, NUP50, ARG1, RPS7, ANG, RORA, OPTN, PIP4K2B, QTRT1, GOT2, JDP2, NOX1, B3GAT1, NMU, SLC30A4, DYRK3, CD38, ACTN1, MYB, HSD17B4, GSK3B, DRD5, CD4, CACNG2, PKD2, IPO5, PDE4B, RPL10L, RPL38, MACROH2A1, APOBEC1, TRIB3, TAB2, TGIF2, GXYLT2, RCOR1, NAT8, CLASP1, MT2A, U2AF2, STK11, BCL2L1, PLA2G15, TUBGCP6, TGFB1, NSF, HTRA2, M6PR, FGB, GSPT1, TNF, RPS9, DUT, COX6A1, TCF3, C9orf72, FKBP1A, PTGDR2, DEFB116, IL4R, GRIN2B, XRCC6, MAGT1, TTC19, RPS6KA5, AGBL4, PRKCE, PRTFDC1, COX11, ADD2, AKR1B1, KCNA5, TXNDC17, PDLIM5, ISLR2, ADRA2C, BCL11B, MPPE1, GSC, PTEN, NR1I3, VPS16, PRKAR2B, SCARB1, CHRNA3, SLC17A5, PSMB6, CCL3, ABCC8, BLOC1S3, PLA2G12A, G6PD, FGF8, SHH, CD276, PSMC3, PRICKLE1, HINFP, ALYREF, APH1B, HTR2A, PCSK6, STING1, ECM1, FZD3, PSMC4, BIRC7, UCHL1, RPS15A, CSGALNACT2, DIRAS1, EIF3A, NELL1, MYL2, BAIAP2, AIDA, STARD5, ECSCR, STK3, H3C4, ZFPM1, MISP, INPP5B, CDK12, ENTPD2, WDR1, PRMT2, HCK, BUB1, FAM20A, SIRT2, UNC5D, CCL4, GBA3, FBN1, CLEC3B, NOS3, POLA2, NCOA2, SYT7, PEX12, GNGT1, CCDC40, XBP1, BTG2, TPR, CBX7, MAS1, HSPA2, FIGLA, KIF2A, HEYL, PRRX1, UGT1A9, RDH10, RGS17, NINL, ABHD12, RPS17, ACKR1, MAGOHB, PSMG3, RASGRF1, NDUFAF2, PUS3, NTRK3, GUSB, IL12B, H3C10, GNA13, FOXO1, MLH1, ZDHHC9, OPA1, TAF1, ZBTB16, CDY2B, MTOR, DRD4, CLEC6A, MKLN1, CUL5, SOX11, IRF3, NEUROG3, HMGCS2, CIB2, RAC1, DZIP1L, TAF9, TRPV4, CETN1, GNAZ, BNIPL, TCF4, HM13, HOXA11, SLC12A4, KATNAL2, SLC1A4, PROX1, FGF9, MAPRE1, PSMB2, PITX2, FOXF2, BIRC2, IGF2, ANKRD6, PLCG2, ARNT2, PLK2, ID3, IGFBP1, UBE2V2, KRTAP12-2, CACTIN, ATP7A, ERMN, PIK3CG, GATA3, DIABLO, DMTN, APBB1, MEF2A, MYO1C, RIPK2, STX4, CPEB4, NDUFV1, SLC18A1, GHRH, APOA1, STXBP3, ABAT, NLGN1, ATP5F1E, SHC2, FUT1, PLXND1, SSR3, ASB5, BPTF, SLC8A3, FGF5, HLA-DRB4, CACNA1A, NEU4, LAPTM5, THBS2, MED1, TNFRSF11A, POLR1B, CCDC6, NRARP, PRKDC, ACADVL, PTPRO, IL13, NFKBIB, PREP, FZD7, EPS8, CDC42SE2, PRORP, MTHFR, CYP2A7, ST3GAL1, IGF1R, RPS6KB1, EEF1D, LDLRAP1, MRPS24, MAPK8, PAX5, JPT1, CASQ2, HSP90AA1, ANXA2, PFKM, CAB39, MAP4K2, ATP1A1, GSX2, BMP2, PPP1R9A, RIPPLY1, POLR1C, PDCD6IP, OR4C16, FGFR2, PTGS2, NUP107, OSBPL1A, SLC38A1, AIFM1, PSMB11, HLA-DRB1, BPIFA1, RCN1, NDUFB11, PCMTD1, NUP155, EXOC3L1, MAPK3, AZU1, AURKA, SERTAD2, RPL41, MMAB, WRN, FLNA, CHRNB2, DZANK1, TERF2IP, SVIL, H2BC21, ZC3H12A, SMAD5, ZNF335, ARHGAP31, P2RX3, MRPL17, VPS4A, SESN2, H4C11, IGF2R, NUDT6, WFDC2, MADD, ITGA2, CASP2, GLUL, FBLIM1, RNASEL, ATP2B2, DDX5, PLEKHA1, RAB5A, OGN, RAPH1, NFATC1, MAP6D1, HOXA2, KIT, TRIP13, MPV17L2, WNT10B, H3C6, KCNA1, FCGR1A, HSD17B1, C5, TRIAP1, RAB35, TSPO, SELENOS, KAT6B, CUZD1, TSSK2, FBXW11, SCNN1B, SMC3, RPS6KA3, AKT2, SOCS1, POU4F3, LSS, DHFR, REG3A, SLC35B4, CD34, RAB11FIP1, CYP4V2, MTIF2, CTSV, G6PC1, WARS1, AACS, INSL3, SFRP5, GML, TUT4, H3C12, IL1B, CNTNAP2, TNRC6C, ESRP1, KPNA4, FGF6, SHOC2, RNF150, POU3F2, GNG2, MTG2, PML, FANCL, LARS1, PTN, RAPGEF3, APLP1, TIMM21, GAS6, PODNL1, SULT1B1, NUP43, MIA3, GPC1, FBH1, PROC, NEK6, DNAJC3, CEMIP, SDC4, MAPK15, SSNA1, TWSG1, POLR2H, GUCY2D, PTAFR, TNNC1, CSF1R, KCNE1, POLA1, KCND3, ATP1A3, EZH2, WNT3A, DDX3X, BCL10, GALNS, NOX4, ALAD, FOXRED2, SHC1, KCND1, DCTN5, MTRFR, TAF5, FOXO4, PLA2G4A, FLT3LG, CSNK2A1, IFT80, UBE2E1, MARCKS, TRIM21, RBCK1, EIF4G3, PEX13, KIF5B, HLA-DQB1, SMC6, SUMO1, CDHR2, PPP2R1A, PIM3, TEK, HEXB, MAPKAPK3, TNKS, NPNT, YWHAQ, ERCC2, DYNLL2, SPTLC2, CETN2, SLC1A7, KCNQ1, LGALS9, KL, RPH3AL, ZEB2, FOXRED1, ESR2, BTC, CMTM7, MDM2, LEFTY2, POLD2, FABP2, LCK, CX3CL1, CTPS1, NDFIP1, KCNJ12, OR56B4, EDN3, MED12L, ODF2, RPL10, CDHR1, FBXO5, ZNF100, GJB1, NDUFB6, H2AZ1, AHI1, PKM, SPHK2, KLK5, BMF, CHRNA10, RPS4Y1, SEMA6B, ADD1, ITGB5, CCR7, VAMP1, USP1, F11R, REXO1, ATOH7, TJP2, MYOD1, NDUFB4, PSEN1, LANCL1, SEMA5B, STOML2, POLR2G, TNC, OR5L1, OTUD7B, S1PR1, DUSP1, EFNA1, POPDC1, PPM1D, HBS1L, C1QTNF8, MIS18BP1, SRSF5, MRPL47, HPS4, SGF29, MAPK9, CD40, BHMT2, TRPC4AP, SLC25A11, BMP4, SFRP1, MEIS1, PRPF40A, ATF2, PLPP1, SLC2A6, WFS1, SMURF1, GUCA1A, MRGPRX1, SLIT1, SMPDL3A, HFE, UBN1, C1QTNF4, NOS2, SCFD1, TGFBR1, TAF12, UBL5, BSG, CDK1, MAP1B, GGCT, ITGA11, ASCC3, HMGCR, AARS2, MYOG, TADA2B, SLC9A9, TOP2A, PARD6B, CTTN, ITGB1BP1, GGT1, SERPINF1, AICDA, IFNG, KANSL2, EEF2K, SCP2, CPEB2, MAP4K5, SAV1, STIM2, PRCC, AP2B1, CYP7A1, CDH1, CD14, RIOX1, SLC11A1, CD3G, WNT11, FOXG1, PEMT, SEC24D, CTR9, KALRN, HNRNPD, ECSIT, PIAS1, KIAA0319, PPP3CA, RHEB, SKIL, ARHGEF26, SGCG, RUNX3, MSTN, KCNJ18, ARHGEF10, TGFB2, SLC27A1, HIF1A, CDKN1A, AIRE, SYK, TBX1, DRD1, POFUT3, MAPKAPK2, ADNP, GABRA5, CFTR, CPAP, PAIP1, PLRG1, CCNA2, MAP2K1, MOS, PLN, NPHS1, CNTFR, GAL, FOXP3, MLLT3, PCM1, PRKACB, VPS8, OFD1, PIK3CD, AKAP17A, MTMR4, FGF23, TP63, DLX6, EFNA5, AP3M1, MYO5A, SYCP1, MLKL, ERLEC1, SLC17A3, TFAP2A, FOXP1, ERBB4, FGFR4, MC1R, CLCN7, RAB3B, POMZP3, ERLIN2, CR2, PKDCC, NDP, CXCL1, NDUFS4, SPTA1, PSMC5, TLR3, GTF2F1, NFXL1, PDGFB, PACSIN1, CYP11A1, LMO4, PLOD2, PPP1R1A, ANGPT4, RPL3L, TSPAN17, PLD1, TRAPPC4, IL7, SRPRA, PSMA3, SEC61A1, ANAPC4, DNAJC13, HTR2C, UBE3A, FBXW4, AMY1B, GLUD1, ARF1, PCDH11X, AKIRIN2, NDC1, NCBP1, GHRHR, RASSF2, DVL3, CHST11, CYP4A22, MBOAT7, IFNB1, ATRX, NUP153, FAH, MUC15, S100A2, GNB4, CACNA1H, MAN1C1, ITIH2, STX6, VPS35, CCN1, TAMALIN, IFT70A, CACNA2D3, PFDN4, VAMP7, SMAD4, DOC2A, NEIL2, CEBPB, LILRB2, SRD5A1, APOBEC3F, DEGS2, GNAI2, EGFR, FUBP3, CCL8, ZNF385C, NDUFA13, NCBP3, PRKCD, GRIK5, OPRK1, DLX2, EXOSC6, ASPHD1, LAT, NHERF2, DBH, DNAJC10, CHRM3, L1TD1, CALM2, LDB1, GRB2, GABRB2, TNFRSF10A, ZNF675, HAND2, GLI3, INHBA, OR5M10, FGF7, SLC22A6, APOA4, CPTP, H3C1, VPS4B, H2AC1, PLA2G2A, TPH2, LMTK2, COASY, PLAGL2, HUS1, HPRT1, TMEM131L, NR2F2, GRHL3, TNFSF4, IGBP1, CCR2, DCLRE1A, PPP2R2D, TLR10, SIX3, ARFIP2, SLC1A1, SHMT1, AVP, MYH6, MYO9A, CELSR1, CARF, F2RL1, GTF2H1, ARL2BP, RETN, PIK3CA, APOBEC3D, PLEKHG5, GSTM2, PRKG2, PRKCG, VAV1, NCOR2, PRKAA1, KCTD11, CDC14C, IRS2, RNASE2, EIF2AK3, TPGS1, NFKBIA, MTMR6, IKBKG, PAWR, TACR1, PARP1, OR2A4, SLC8A1, SFRP2, RIPK1, DEFA6, PDCD10, ZC3H8, MAP1A, CCNT2, MRPL13, HSPA1A, IFNA13, CLASP2, OPN1MW2, IGFBP5, OR2C1, RYR1, ITGA1, C5AR1, CTNND1, XIRP2, ITPR3, TIGAR, OR2AG2, HSD17B10, MTNR1B, PABPC1, TRAF2, SRP9, TP73, UTS2R, PRKCA, IL6, PACRG, PIP5K1A, KAT2A, DRD2, OR52W1, CBFA2T2, RAB27A, GFI1, PLK3, PIK3R2, SMPD2, HMGB2, HCRT, RTN4R, CLDN5, SLC16A8, KRT27, ACLY, TRA2A, EDNRB, SMARCA4, UBE2D1, GLT8D2, MMP14, LSP1, CNOT8, CEP250, SART1, SNW1, SLC1A3, PSMD11, NPM2, HCRTR2, CCP110, HIKESHI, UPK2, IRF2, SCYL2, SSTR4, PTPN1, MT3, CALCA, INTS2, RCC2, EXOC6B, PNPLA8, PPP3CB, SNIP1, HELB, STXBP1, EN1, ETFA, PRODH, KLC2, GPER1, REC114, CDCA5, CTBP1, PELI1, SLC23A1, SCN5A, CDK2, OR9K2, PHYH, CCNB1, MYO6, SDC1, APBA1, MMP9, STT3A, N4BP1, PSME2, PSMB8, PRKAG3, MYOM1, TSNAXIP1, NQO2, PPP2R2A, RB1, GSK3A, OVOL2, ARRB2, SDC3, NNAT, COMMD1, CDC16, NPC1, HDAC2, DLX3, TBXAS1, HCLS1, UBE2E2, TAC1, MAVS, TPT1, PTGER3, RRH, UTS2, RTCB, USP37, LIN7A, TRAT1, MUC1, ELOVL3, SMAD3, PDCD6, CR1, NDUFA9, ATP6V1F, UPP2, ISG15, DNAAF19, PSMD9, XPO4, AKAP6, VPS33B, PAK1, TERF2, GGA3, PRKAR2A, SLC16A12, FMR1, TELO2, TSEN15, ESR1, PRKX, MGMT, IL2RA, SNAP23, MARK2, PLA2G2F, ELANE, FGF18, PSMD10, MAP2K4, PARD6A, SOX9, KCNIP4, CCL2, SPDYA, GSS, HMGB1, FUT2, UQCRB, KASH5, MAP3K5, MYO18A, ATP8A2, PRDX3, PTCH1, GNG7, APTX, TAB1, PMPCB, UTP14C, H4C8, STAT5B, MED24, THY1, SLC26A6, FOXD1, ITGB3, SIX6, UQCC1, MAPK1, ALDH1A2, SYPL1, LAT2, ZDHHC22, DPYSL3, ALDOA, COLEC11, CHD7, CYP1B1, ALOX15, CCL19, ZYX, CHEK2, FURIN, NEURL1, RPL36A, HERC3, BEND3, STX1A, HPX, NR2E1, ANKH, MRPS15, IRX2, HLA-DRB5, SUCO, H2AC19, LAG3, PLCG1, RPL21, POLR3H, SLC35G1, ATP1A2, ANK2, CENPM, CACNG7, TCP1, HRAS, ILK, GATA2, INTS8, ATP6V1B1, AR, RAPGEF2, AKAP8, PDE3A, ARL6IP5, SP100, CAMK2B, VEGFC, UFD1, GNB2, SLC19A1, CEBPA, GSTP1, HRK, PBK, MEN1, PAK5, FAS, AGTR2, CASP1, CXCL10, NOTCH1, PFN1, SOX3, TULP4, SLC26A3, PARP16, IGF1, CFI, RAI1, BCL2L11, GREM1, ELN, JARID2, THBS4, CSF1, CAMK2D, CCAR2, CALML3, PTTG2, SLN, CCNB2, FOLR3, POSTN, MAP3K11, RAC3, KLHL40, PLA2G4E, JUND, RPS3, NFE2L2, CDC42, PKP2, ACVR2B, ATP10B, GNAI1, ASAP3, STX16, PPARGC1A, PSMD5, TRAPPC10, PCDH12, MBD4, DEGS1, NRXN2, GDF2, HACD2, NKX2-5, COX8C, SERPINA3, HPSE, EGF, TOMM6, SOS1, RSF1, LRP4, XK, EIF2AK4, RC3H2, CD180, CNOT6L, RAD50, TRAPPC9, S100A14, MMP19, ATAD2, ATP6V0E1, CXCL12, BAZ2A, NABP1, ACOT9, CYB5R2, DAB2IP, TBC1D26, UGT2B10, TMOD1, RPL11, PLA2G1B, PFN2, PIGH, STXBP2, PLK1, SPAG17, P3H2, POU5F1, ADRB2, BBS1, EXPH5, EDN1, SLC27A5, PRP4K, IKBKE, AQP2, TENM2, AAK1, ZBED3, KRT80, XPO1, GATA4, VAPB, YBX3, PPP3R1, TRIP10, LRRC24, HTT, STAM, CSRP3, FMN1, CTNS, RAB32, SDHC, GP1BA, IRAK4, SCD5, NR1H2, UBC, INTS6, RTEL1, HOXB4, CLPX, STC1, GAA, VAMP2, CCND1, DIAPH1, CALCRL, TERF1, PARD3B, CALB1, RGS8, GTSE1, CASK, PSMB10, CARTPT, MX2, KIDINS220, OR1C1, TNFRSF11B, ADGRB1, DNAH1, AXL, ANXA1, SERPINA5, EPHA4, OPN1MW, SPP1, H4C5, SNCA, SOD1, GPR55, CHRND, BAD, GCLM, EFNA2, GAB1, CCBE1, PPP1R27, UCK1, CAV1, FOS, RGS18, PDCD4, ATP6V0C, SLC5A7, VAMP4, PIK3CB, HES1, OGT, CTHRC1, NDUFB10, YWHAG, PDE1B, MTRR, MNT, TMOD2, BAX, HLA-DOB, DNASE2B, SEC14L2, TEX14, TRRAP, SREBF1, KIF22, MTA1, CHMP6, SH3RF1, CEACAM5, IL12RB1, MIB2, VCAN, SLC9A2, STAT5A, PPARD, CYBA, SDHB, CHST12, NDUFB3, CXCR3, SLC26A5, GPR15LG, HBEGF, ICAM1, INSR, KCTD1, MYH11, CHIT1, DRC9, CREB3L4, SUMO2, ATP5F1A, ISL1, AGER, LGR5, CHRD, OR2T2, ITGA5, RARA, HCN1, RPL8, ASPH, PPP1R3B, SLC34A1, PLA2G2D, WNT5A, HDC, PTPN3, PDPK1, TLE2, SWAP70, PTPRZ1, BAG6, MALL, PPFIA2, ARID5B, SEC24C, OR4N2, H3-3A, POLE, ABL1, RANBP2, PSMC1, SCN2B, IFNA2, NOD2, NLRC3, CALR, SKI, RAB11FIP5, WNT1, MTFMT, PTPN7, WDR43, OXCT1, HIPK2, ATG5, COL3A1, CYP4F11, RPL24, CACNA1D, JAK3, CEP41, CAV3, DQX1, H3C8, HK1, SRI, JPH1, NOLC1, RPTOR, GCM1, JAM3, SEMA4D, HAX1, ARAP3, WASHC5, H4C3, MYH3, BUB3, EIF4E, GNA14, PYCR1, ZPBP, NPPA, CCL24, EGLN1, PSME4, IFITM3, SRGN, NECTIN3, RNF207, RHOG, PCCB, GNAS, MR1, CALM1, ACOT8, KEAP1, PNKP, VGF, PPP2R5A, ARHGEF11, CCKAR, PHKA1, NFU1, ZYG11B, PRKACA, JUN, PRKACG, SMYD1, RPL37, RAD18, HSD17B7, FKBP4, KCNH8, ACVR1, MZB1, EFNB2, FLT3, YARS1, SLC66A1, F7, GNG13, TOB1, KLF4, OR7A10, GLRA2, SPRED1, NPRL3, KCNE2, BTBD8, GTF2F2, TTYH1, INPP5F, PRPF8, CER1, GCG, IFT54, BIRC5, NF1, CCNB3, SEMA5A, CDH13, JAML, LIPC, NODAL, NUP54, SLC5A2, FGF14, BATF, STIM1, FGF1, CRYM, OPRL1, ITGA6, NCOR1, SMAD1, ABCG2, SRC, MAN2A2, PINK1, SIRT6, FGF10, NRG1, BECN2, INPP5E, POU1F1, ATP6V1H, TRPC1, MAPK8IP1, ASB2, IFI16, COX4I2, SUDS3, ACVR1B, ATP1B1, KIF18B, ZBTB42, SURF1, DISC1, RRAGA, PTPN2, FLRT1, CACNA2D1, CFP, TDRD9, COL5A1, EIF3B, MED20, RNF180, TAF11, GSTA2, TLN2, PCNT, MAPK14, ADGRL1, NAA11, GTF2A1, GBP3, DVL1, HAT1, SLC4A1, SLC25A12, KLRC1, IL31RA, SLC18A3, CRMP1, WNT6, SELE, NR4A3, ANAPC5, PDCD2, CA2, AGT, ADORA2B, CD55, NDUFAF1, CADM1, FCER1G, EPO, RABGGTB, PARP3, NDE1, CATSPER3, RFWD3, LPCAT2, IRF6, DENND5B, ANAPC10, ARL1, TGFA, F3, STK39, PELI2, OR8A1, INS, MYBPC1, TOMM20L, PPP1CA, NOS1, REN, SIN3B, NAV2, E2F1, PARP4, CD46, SAFB, HDAC5, AKT1, MVK, KCNC1, PAG1, DES, RPL18A, DRD3, PEA15, XRCC3, ACVRL1, SLC34A3, POM121C, SLC4A5, ABCC11, OAS3, HSPA8, PLCE1, ATXN3, HNRNPDL, MAP1LC3B, EHHADH, RASA1, BRD8, GTF2H3, WDR19, ARX, HSPA9, TRPM7, CFL2, PCYOX1, SLC25A24, CFL1, CCL5, P2RX7, EPN1, CPS1, TNS2, RPE, SP7, C2CD5, GNAQ, TRPA1, PIK3R1, KLF2, MDK, PCF11, ZNF224, FYN, SLC1A2, HPS5, SERP1, PINX1, MOAP1, KIF20B, IDUA, STK4, SYT15, IMPA1, LRP6, CDK11A, FGD3, S100A9, EXOC8, ENPP2, AOPEP, DCTN4, TPST2, ORC1, DHX36, PLA2G4F, IFNAR2, PSMD12, POLR2K, SRSF7, SLC26A4, XAB2, BBS12, PSME1, SGSM3, JPH2, GNG3, CASP9, FXYD2, SNRPD3, KIR3DL1, JAG1, PRDM16, ERCC5, SMC2, ODAD2, THOC5, CHST15, VCPKMT, TREM2, RHOA, DPYSL4, CHSY1, AP1S2, NOP10, CHUK, GNB1, BAHCC1, NASP, CYP4F3, RNF31, BRCA2, BARD1, NAE1, HTATIP2, EDA, PSMD6, SLCO1C1, GRHPR, PTGIR, FAM170B, BLOC1S6, DRAXIN, IDH3G, ALG3, MYBBP1A, PYCARD, LRRTM2, PGLYRP3, GPM6B, RPN2, DLL1, CA4, PDGFRB, GCAT, HDAC8, CHMP5, NPAP1, TNFSF14, CTNNA1, FGR, KBTBD2, HAP1, GABRA6, IFNA7
Column: pone.0200003.s006.txt--Unnamed_67

Paper: PMC6049916 (part 20 of 145)
